Source: Rummagene, which extracts columns of genes from supplementary tables. Genes are given as human symbols even where the study used another organism, and not in the table's order.

Genes (10): C14orf132 CFAP70 FAM153A METAP1D REV1 SLC9A3 ST3GAL3 TRABD2A WNK3 ZNF563
Column: med-2023-0685.nxml--Neighbour
Caption: RNA expression, namely, ZNF563, SLC9A3, CFAP70, C14orf132, METAP1D, FAM153A, TRABD2A, ST3GAL3, REV1, and WNK3 (**Table 10**)  Ten nearest neighbour genes significantly related to SFXN2 in T cells–unknown function cluster based on immune cell RNA expressionZNF563SLC9A3CFAP70C14orf132METAP1DFAM153ATRABD2AST3GAL3REV1WNK3

Paper: PMC10068752
